Paper: PMC9428447
Source: Rummagene, which extracts columns of genes from supplementary tables. Genes are given as human symbols even where the study used another organism, and not in the table's order.

Column: DataSheet1.CSV--name; DataSheet1.CSV--shared_name
Caption: Click here for additional data file
Genes (19): CD28 CD80 TLR1 TLR4 TLR7 CD86 IL7 CD40LG TLR2 CTLA4 ITGAM IL5 TLR3 STAT1 TLR6 CXCL8 ITGAX IFNG CXCL10

Column: DataSheet2.xlsx-C12vsP12-Target_gene_symbol
Caption: Click here for additional data file
Genes (145): RAN GDF9 CD86 CR2 LIPA PRDX6 PLAU SLC7A11 SS18L2 ABHD5 GLUD1 MET UCP1 TYRP1 MC4R AZIN1 TNF KRT27 RHOB PPARG CETN2 PDIA3 ATP7B ARNT LYPLA1 VEGFA RELN ASF1A CTTNBP2 PTGS2 BMPR2 ITGAL KIT LPO PRND ARL2BP F8 IFNAR1 TP53 SLAMF1 RORB ADRB3 CYP2C19 METTL4 CP GPR50 SMAD4 IL6 KDR CXCR4 IL12B NR3C1 CSN2 FGF7 BMP4 SQLE FNTA PGRMC1 IL7 HTT SERPINA1 TTR RAB10 ST7 PDCD10 TRPM7 SLC25A14 SLC15A1 RRAGC CTLA4 LALBA AGTR1 BMPR1B RABL2B CTNNB1 STAT1 LATS1 HNF4A SELE RAB1A TLR3 TES IFNG PYGL MSTN TLR10 RTP4 MYOZ2 FAS TXNDC15 EYA3 LPIN1 CNGB3 POU1F1 ATF4 TOB2 CDC42 CXCL10 ST3GAL5 LHCGR KITLG WNT2 UGT1A4 KCNMA1 NCK1 ALDH1A1 PTGER2 GNRHR IGF2 ITGB1 MAP2K7 ST6GAL1 UCP3 LPAR6 SLC25A27 BTG1 ITM2B TLR7 MMP13 LIG4 ITGB6 SLC2A3 KRTAP6-1 MTOR ALB TFAP2A H2AZ1 PSPH SERPINB2 MBOAT4 IFNAR2 CAV2 SLC25A19 SLC26A2 SOD1 SFRP2 BCAT1 IDH1 TTPA CD53 FOXO3 DNMT1 PRNP XCL1 ITGAV

Column: DataSheet2.xlsx-C16vsP16-Target_gene_symbol
Caption: Click here for additional data file
Genes (233): TLR3 IL12RB2 RPA1 PON2 IL7 FCER1A SOD2 NR1D1 ELAVL1 KRT71 CETN2 TRPM7 PRKAR1A MYOZ2 SERPINB2 TOB2 PRKAG3 TLR5 MX2 PSIP1 ADIPOQ SLC7A11 SLC25A17 RHOB TFAP2A GPX5 IL5 LATS1 SLC30A7 CPT1A IL12B FOXO3 ITGAL PEG10 IFNAR2 FBXL3 CAV2 ITGAX PRDX6 CD40LG TAC1 SS18L2 LALBA ITGB1 ATF4 RAB5A TRHR GLUD1 ITGB6 SERPINB1 CD86 RABGGTB NPAS4 CRISP2 CD28 PRKACA THRB SLC2A5 CLOCK AZIN1 CFTR SMAD4 GRP VEGFA RRAGC SELE CD3E SQSTM1 SLC26A2 IZUMO2 TLR4 MYC RGN MMP13 PRND KIT FGF10 PLAU IL1RN PGRMC1 PTGS2 GDF9 CCNG1 FABP4 SRI LPAR6 UGT1A9 STX1B IDH1 SLC34A1 LYZ CNGA3 PTGER2 FAS SLC25A19 DCT LAMC2 CAST HACD1 CA1 SFTPA1 ACACA UBQLN1 PIM1 TLR8 BCAT1 FCGR3A RCAN1 YBX1 LIN28B FTO ITM2B TSHR CCR9 OAZ2 DTNBP1 MAPKAP1 PGD SLC25A14 LEPR SLC25A3 ITGAV ATP7B PYGL SLC25A27 RELN TGFB1 MAPK13 ADORA3 ST3GAL5 CD96 ASF1A MTOR LPO NR3C1 SLIRP IL6 GNRHR MET SLC15A1 ALB PDIA3 CYP2C19 IRAK4 TLR6 SLC25A26 HSD11B2 FCGR1A ACLY DCN ARHGAP36 TLR1 RCHY1 SFRP2 CD80 CSN3 NFKBIZ IL22 RTP4 IFNG F8 KCNMA1 ATP1A1 TIMP1 NCK1 PPARG RAB10 CXCL10 AR ANXA2 GGCX SPP1 KDR NR5A2 SLAMF1 CR2 TIMELESS CDC42 SCD STAT1 TLR2 MBOAT4 LHCGR CTNNB1 SDR16C5 ATP1B1 POU1F1 RPS25 WNT2 SLC24A5 SQLE PRNP MSTN TLR10 NFIL3 KITLG LPIN1 RAN NPFFR2 CIDEC BMP7 FGF5 CTTNBP2 HSD17B2 ALDH1A1 FOS DYNLT3 UCP3 MRC1 SLC2A3 ABCG2 RPL23A ST7 FCGR2B PRKAA2 CXCL8 FSHR PDCD10 IFNAR1 BMAL1 HNF4A UGT1A4 TUBA4A ABCB1 ZFAND5 BMPR2 TLR7 SLC6A4 ESR2 SLC25A15 PLIN1 CP CYB5A

Column: DataSheet2.xlsx-C22vsP22-Target_gene_symbol
Caption: Click here for additional data file
Genes (105): FOS TOB2 FH BPI BMPR1B ACACA CTTNBP2 ATXN3 LPAR6 CD3E FCER1A PIGF SERPINB1 RCAN1 ARF4 BMPR1A TVP23B ASF1A PTGER2 ITGB1 FCGR2B ME1 SLC30A7 ABCB1 SLC2A5 IL12RB2 RELN GHSR TRPM7 ALDH1A1 PSMA6 UBQLN1 SLC25A3 EIF1AX AZIN1 ARL1 GPX5 NUDT16 ITGAL MET GDF9 SLC25A14 LEPR CFTR CAV2 CP AGTR1 CDK1 BMAL1 CD86 METTL4 ACVR2A CD40LG CDKN1C SCD5 SLC2A3 LATS1 HACD1 GPR50 OVGP1 TLR3 BRS3 ERP29 MB PRNP GLUD1 ARL5C MYC F8 ITGAM KDR TLR10 SLC25A26 KIT MTOR ATP1B1 CYP19A1 MSTN CD3D RABGGTB FOXO3 TIMELESS SDR16C5 PDIA3 CTNNB1 TES PDCD10 NR5A2 PDIA5 BMP7 FSHR BMPR2 ALB LYZ SLC25A17 STAT5A TAF9 PTGS1 SLC24A5 IFNAR2 PPIL3 RHOA SPESP1 GSK3B RAB28

Column: fgene-13-929477.nxml--Unnamed_0
Caption: were accepted, and the highest ranked genes of each method (top 10) were shown (**Table 2**)  Hub target genes of differentially expressed miRNAs from the modules. Overlapping hub protein symbols in the top 10, ranked methods were highlighted as bold. MCC: maximal clique centrality; MNC: maximum neighborhood component; Degree: node degree; EPC: edge percolated component; EC: EcCentricity10.1IFNGCXCL10CD86STAT1TLR2CXCL8TLR4IL5ITGAXEPCCTNNB1C-METGSK3BBMP4KDRWNT2SPP1ARKITFOXO3IL6TNFALBVEGFATGFB1TP53ITGB1CXCR4PPARGFOS
Genes (29): KDR IL6 TLR4 TLR1 STAT1 GSK3B CD86 HNF4A VEGFA TP53 CXCL10 TLR6 FOXO3 TLR2 TLR3 IFNG ITGB1 AR CTNNB1 NR3C1 FOS PPARG SMAD4 TNF ALB TGFB1 CXCR4 WNT2 BMP4

Column: fgene-13-929477.nxml--MCC
Genes (29): BMP4 KIT TP53 TLR2 TGFB1 CTNNB1 STAT1 IL6 ITGAM ALB MCC CXCL10 TLR4 CD86 FOXO3 AR PPARG CXCL8 FOS ITGB1 KDR GSK3B IFNG TNF IL5 WNT2 CXCR4 VEGFA SPP1

Column: fgene-13-929477.nxml--MNC
Genes (28): CXCL10 TGFB1 PPARG ITGAM CTNNB1 CXCL8 KIT IL5 CXCR4 IFNG BMP4 TLR2 KDR FOXO3 GSK3B FOS STAT1 WNT2 TNF SPP1 ITGB1 ALB TLR4 VEGFA IL6 AR TP53 CD86

Column: fgene-13-929477.nxml--Degree; fgene-13-929477.nxml--EPC
Genes (28): KIT TLR2 IFNG STAT1 CD86 TGFB1 GSK3B ITGB1 VEGFA AR PPARG FOS KDR BMP4 CXCL10 TP53 WNT2 CTNNB1 IL5 TNF IL6 ALB CXCL8 CXCR4 SPP1 ITGAX TLR4 FOXO3
